Paper: PMC9243363 (part 1 of 2)
Gene lists read by software from the paper's tables and supplementary files (Rummagene). Names were converted to human gene symbols, whatever the organism studied; row order is not kept.

Column: Table_2.xlsx-Sheet_1-Metabolic_Genes
Caption: Click here for additional data file
Genes (56): UMPS, PLCXD1, SLC23A3, CACNA2D1, AKR1C3, PLA2G5, ALOX12, ORAI3, UGT2B15, NUDT13, DHRS4L2, EPHX1, ELOVL3, SLC35E4, CATSPER1, B3GALT6, BLVRA, KCNMB3, CA4, UGT2B4, PDE4B, HS3ST6, QDPR, SCN2A, ATP10B, GSTM4, ELOVL2, GAD1, ACSM3, SLC17A4, DDT, ALDH7A1, ELOVL6, BEST2, PLA2G2F, AKR1C1, SLC7A13, ADHFE1, KCNAB3, KCNK3, COMT, KCNJ14, AOC2, MAOB, KCNC3, SLC12A5, KCNA5, ADH6, SLC6A4, SLC26A6, TXNRD2, GRIK1, XYLB, AKR1C2, AK5, ABCC5

Column: Table_3.xlsx-del_1-13q14_13
Caption: Click here for additional data file
Genes (27): LCP1, ITM2B, CPB2, TPT1, CBY2, HTR2A, KCTD4, SUCLA2, LPAR6, SIAH3, CYSLTR2, TSC22D1, ESD, COG3, RCBTB2, SLC25A30, GPALPP1, MED4, NUDT15, LRCH1, ERICH6B, ZC3H13, SERP2, RB1, RUBCNL, NUFIP1, GTF2F2

Column: Table_3.xlsx-del_1-6q14_3
Caption: Click here for additional data file
Genes (11): SLC35A1, RARS2, AKIRIN2, ZNF292, C6orf163, HTR1E, CGA, SMIM8, ORC3, GJB7, CFAP206

Column: Table_3.xlsx-del_1-17p13_1
Caption: Click here for additional data file
Genes (38): YBX2, ZBTB4, CTDNEP1, TNFSF12, TMEM95, FXR2, SENP3, KCTD11, TMEM102, ACAP1, SOX15, POLR2A, TNK1, SAT2, SLC2A4, TP53, CLDN7, TNFSF13, GABARAP, PHF23, PLSCR3, NLGN2, SPEM2, SHBG, EIF4A1, SPEM1, ELP5, CHRNB1, SLC35G6, TNFSF12-TNFSF13, TMEM256, FGF11, MPDU1, GPS2, NEURL4, EIF5A, CD68, ATP1B2

Column: Table_3.xlsx-del_1-5q11_2
Caption: Click here for additional data file
Genes (95): HTR1A, IL6ST, CCNO, GAPT, GPBP1, DEPDC1B, NDUFAF2, RGS7BP, GPX8, SGTB, ANKRD31, GTF2H2, IPO11, TRAPPC13, GCNT4, ANKRD55, FAM169A, ACTBL2, FCHO2, BDP1, CERT1, GTF2H2C_2, ERCC8, CCNB1, SERF1A, CD180, SLC30A5, UTP15, DHX29, NAIP, SMN1, MARVELD2, SETD9, PIK3R1, NSA2, GZMK, SREK1IP1, MAST4, TMEM171, LRRC70, KIF2A, ZNF366, ENC1, PPWD1, TAF9, PTCD2, GTF2H2C, ERBIN, MAP1B, ARHGEF28, MCIDAS, CCDC125, CENPH, SMIM15, HMGCR, CWC27, OCLN, HEXB, SERF1B, CDC20B, ANKRA2, DIMT1, RNF180, CENPK, SHISAL2B, MRPS27, SREK1, MCCC2, PLPP1, PDE4D, GFM2, RAD17, TMEM174, SMN2, DDX4, MIER3, TNPO1, ZSWIM6, IL31RA, MTREX, CDK7, ELOVL7, FOXD1, CARTPT, ADAMTS6, BTF3, KGD4, GZMA, RAB3C, PLK2, SLC38A9, ESM1, NLN, TRIM23, MAP3K1

Column: Table_3.xlsx-del_1-19q13_2
Caption: Click here for additional data file
Genes (9): MEGF8, PAFAH1B3, TMEM145, ZNF526, GSK3A, CIC, ERF, CNFN, PRR19

Column: Table_3.xlsx-del_1-8p21_2
Caption: Click here for additional data file
Genes (10): DPYSL2, CHRNA2, PPP2R2A, EPHX2, STMN4, TRIM35, PTK2B, PNMA2, BNIP3L, ADRA1A

Column: Table_3.xlsx-del_1-2q21_2
Caption: Click here for additional data file
Genes (9): MGAT5, NCKAP5, CCNT2, GPR39, ACMSD, TMEM163, LYPD1, MAP3K19, ANKRD30BL

Column: Table_3.xlsx-del_1-5q21_1
Caption: Click here for additional data file
Genes (16): CHD1, NUDT12, SLCO6A1, LIX1, RIOK2, ERAP2, LNPEP, PAM, MACIR, RGMB, SLCO4C1, ERAP1, ST8SIA4, GIN1, PPIP5K2, FAM174A

Column: Table_3.xlsx-del_1-3p13
Caption: Click here for additional data file
Genes (7): GPR27, EBLN2, RYBP, GXYLT2, PROK2, PPP4R2, SHQ1

Column: Table_3.xlsx-del_1-13q31_1
Caption: Click here for additional data file
Genes (13): CLN5, SPRY2, SCEL, OBI1, POU4F1, SLITRK1, EDNRB, NDFIP2, MYCBP2, FBXL3, KCTD12, SLAIN1, RBM26

Column: Table_3.xlsx-del_1-16q22_2
Caption: Click here for additional data file
Genes (11): TXNL4B, PMFBP1, IST1, ZFHX3, DHX38, DHODH, PKD1L3, CLEC18B, HP, HPR, PSMD7

Column: Table_3.xlsx-del_1-8p23_3
Caption: Click here for additional data file
Genes (10): ZNF596, TDRP, ARHGEF10, KBTBD11, ERICH1, MYOM2, DLGAP2, FBXO25, OR4F21, CLN8

Column: Table_3.xlsx-del_1-16q24_1
Caption: Click here for additional data file
Genes (77): SLC22A31, COX4I1, ACSF3, PRDM7, ADAD2, CYBA, APRT, PIEZO1, HSDL1, DNAAF1, ZNF276, TUBB3, CDH15, NECAB2, PABPN1L, FOXL1, DPEP1, SPATA2L, CPNE7, WFDC1, DEF8, RPL13, SPIRE2, MBTPS1, SPATA33, KIAA0513, ZNF469, FOXC2, SLC7A5, FBXO31, GINS2, CIBAR2, CRISPLD2, CDT1, EMC8, IRF8, MVD, TRAPPC2L, TCF25, CBFA2T3, ATP2C2, CTU2, VPS9D1, FANCA, DBNDD1, CHMP1A, MAP1LC3B, ANKRD11, TAF1C, ZCCHC14, CDK10, ZC3H18, GSE1, ZDHHC7, COTL1, SLC38A8, MTHFSD, ZFPM1, KLHL36, JPH3, C16orf95, MEAK7, IL17C, SNAI3, DRC4, CLMB, ZNF778, KCNG4, KLHDC4, MC1R, FOXF1, SPG7, RNF166, CA5A, GALNS, BANP, USP10

Column: Table_3.xlsx-del_1-17q21_31
Caption: Click here for additional data file
Genes (30): ITGA2B, SLC25A39, TMUB2, RUNDC3A, PYY, CFAP97D1, UBTF, SLC4A1, FZD2, NAGS, MEOX1, HDAC5, GRN, ATXN7L3, G6PC3, DUSP3, FAM171A2, MEIOC, GPATCH8, LSM12, HROB, SOST, MPP3, ASB16, PPY, DBF4B, MPP2, TMEM101, CD300LG, CCDC43

Column: Table_3.xlsx-del_1-1q42_2
Caption: Click here for additional data file
Genes (245): MAP1LC3C, FSAF1, TAF5L, SH3BP5L, FBXO28, BATF3, MIA3, OR2G2, CNIH4, LEFTY2, LEFTY1, KCNK1, VASH2, OR14A16, CHRM3, DEGS1, TARBP1, ESRRG, EGLN1, GJC2, C1orf198, OR2G6, SPATA45, LPGAT1, NLRP3, SIPA1L2, TMEM63A, OR2T3, COG2, COA6, ACTN2, GUK1, COQ8A, DRC8, OR2M3, PLD5, TRIM17, OR2T34, OR2L3, DISC1, LGALS8, DISP1, OR2M2, MAP10, LYST, TTC13, CAPN8, EPRS1, ACTA1, HNRNPU, CDC42BPA, CNST, PGBD5, CAPN9, NEK2, NVL, DTL, ZP4, OR2T5, CHML, G0S2, PSEN2, CATSPERE, TRAF3IP3, GCSAML, ERO1B, SDE2, MIXL1, PCNX2, RHOU, C1orf35, PACC1, SMYD2, NSL1, SDCCAG8, PROX1, SLC30A1, SYT14, PTPN14, SPRTN, OR2T8, CAMK1G, KCNH1, DUSP10, CEP170, SLC35F3, HHIPL2, UTP25, HSD11B1, HLX, OR2M5, SCCPDH, TRIM58, RAB3GAP2, SNAP47, OPN3, OR2C3, BPNT1, OR2L13, ZNF695, SLC30A10, ATF3, INTS7, TRIM11, DESI2, OR2T33, ABCB10, WNT3A, OR13G1, OR2G3, TP53BP2, NUP133, LYPLAL1, TGFB2, OR2W3, OR14I1, PARP1, LAMB3, AIDA, OR6F1, ADSS2, GPR137B, ZNF678, ZNF670, RD3, RNF187, RGS7, SMYD3, USH2A, TATDN3, HHAT, CNIH3, GPATCH2, OR2T10, DNAH14, PPP2R5A, FMN2, NENF, TRAF5, OR1C1, TRIM67, OR14C36, WNT9A, GARIN4, OR2T11, CCSAP, OR11L1, MARK1, OBSCN, ENAH, TFB2M, IRF2BP2, IRF6, GNPAT, OR2AK2, ARF1, CENPF, MTR, AHCTF1, AKT3, ZNF692, C1orf115, OR2M4, RRP15, OR2T29, RYR2, FLVCR1, GALNT2, NTPCR, COX20, TAF1A, PRSS38, H2BC26, LBR, OR2L2, OR2T12, ARV1, KMO, OR2M7, VN1R5, FAM177B, TSNAX, OR2L8, TBCE, H3-4, OR2T1, STUM, GNG4, ZNF669, HEATR1, SRP9, ZNF496, FAM89A, WDR64, OR2T27, SPATA17, SPMIP3, RCOR3, OR2T35, SERTAD4, LIN9, GGPS1, CCDC185, AGT, C1orf74, OR2B11, OR2T2, IARS2, IBA57, MRPL55, ARID4B, EXOC8, NID1, ZNF124, URB2, B3GALNT2, RAB4A, PYCR2, EDARADD, H2AC25, OR2T6, BROX, ACBD3, OR2T4, KCTD3, GREM2, FH, EXO1, CAPN2, RPS6KC1, KIF26B, KCNK2, TLR5, SUSD4, H3-3A, TOMM20, ZNF672, ZBTB18, ANGEL2, WDR26, EPHX1, RBM34, JMJD4, ITPKB, PGBD2

Column: Table_3.xlsx-del_1-18q22_3
Caption: Click here for additional data file
Genes (30): DIPK1C, CNDP2, CBLN2, RBFA, ZNF516, TSHZ1, SLC66A2, RTTN, PARD6G, CYB5A, SOCS6, SALL3, NFATC1, ZNF407, ADNP2, FBXO15, CNDP1, HSBP1L1, ATP9B, NETO1, TIMM21, ZNF236, GALR1, KCNG2, C18orf63, MBP, SMIM21, CTDP1, TXNL4A, PTGR3

Column: Table_3.xlsx-amp_2-3q26_2
Caption: Click here for additional data file
Genes (11): MYNN, SKIL, LRRIQ4, PHC3, LRRC31, SEC62, LRRC34, ACTRT3, SAMD7, PRKCI, GPR160

Column: Table_3.xlsx-amp_2-8p11_23
Caption: Click here for additional data file
Genes (7): BRF2, ERLIN2, RAB11FIP1, ADGRA2, ZNF703, PLPBP, KCNU1

Column: Table_3.xlsx-amp_2-8q22_1
Caption: Click here for additional data file
Genes (19): INTS8, MATN2, PTDSS1, LAPTM4B, CCNE2, CPQ, UQCRB, PLEKHF2, MTERF3, CFAP418, VIRMA, NDUFAF6, TP53INP1, DPY19L4, SDC2, TSPYL5, MTDH, ESRP1, GDF6

Column: Table_3.xlsx-amp_2-3q22_3
Caption: Click here for additional data file
Genes (36): RYK, PIK3CB, KY, EPHB1, SOX14, DZIP1L, IL20RB, RBP2, PPP2R3A, PRR23B, MRAS, RBP1, A4GNT, MRPS22, PCCB, CLDN18, NMNAT3, CEP63, FOXL2NB, STAG1, CEP70, NCK1, CLSTN2, FOXL2, MSL2, ARMC8, NME9, SLC35G2, ANAPC13, PRR23A, DBR1, COPB2, AMOTL2, PRR23C, FAIM, ESYT3

Column: Table_3.xlsx-amp_2-3q21_3
Caption: Click here for additional data file
Genes (24): COPG1, ACAD9, GATA2, RAB7A, EFCC1, H1-10, EFCAB12, EEFSEC, TRH, GP9, PLXND1, ISY1, CNBP, DNAJB8, H1-8, CFAP92, IFT122, RAB43, RHO, TMCC1, HMCES, MBD4, ISY1-RAB43, RPN1

Column: Table_3.xlsx-amp_2-12q23_1
Caption: Click here for additional data file
Genes (32): USP44, SNRPF, SOCS2, NTN4, METAP2, NUDT4, HAL, VEZT, APAF1, CEP83, MRPL42, TMCC3, ANKS1B, CDK17, UBE2N, NDUFA12, PLXNC1, NUDT4B, NEDD1, ELK3, TMPO, BTG1, EEA1, FGD6, CRADD, NR2C1, CCDC38, IKBIP, PLEKHG7, SLC25A3, AMDHD1, LTA4H

Column: Table_3.xlsx-amp_2-11q13_3
Caption: Click here for additional data file
Genes (143): FIBP, TPCN2, MUS81, CTSF, KDM2A, PPP2R5B, PPFIA1, NAALADL1, BBS1, RBM4B, CATSPER1, TSGA10IP, CNIH2, ZFPL1, ARL2, FADD, ANKRD13D, CCND1, MRGPRD, DPF2, PTPRCAP, CCS, AIP, SSH3, GRK2, MYEOV, GSTP1, PC, RHOD, POLD4, FGF3, LTBP3, TESMIN, FAU, CORO1B, CABP2, NPAS4, TMEM134, OVOL1, DRAP1, SCYL1, RELA, TBC1D10C, CPT1A, GPHA2, CCDC87, CFL1, SART1, CD248, GPR152, BRMS1, RAB1B, CHKA, RPS6KB2, ZDHHC24, FRMD8, CDK2AP2, FGF4, SLC25A45, FGF19, SAC3D1, CCDC85B, RIN1, SYVN1, UNC93B1, CDC42BPG, ZNHIT2, PACS1, ALDH3B2, PELI3, EFEMP2, KLC2, RNASEH2C, NDUFV1, ATG2A, BATF2, CST6, PCNX3, RAD9A, YIF1A, TBX10, ACTN3, CAPN1, FAM89B, CDCA5, CDC42EP2, TCIRG1, EHBP1L1, EHD1, DPP3, FOSL1, MRPL11, TIGD3, RBM14-RBM4, RCE1, PPP1CA, SNX15, ANO1, SPDYC, RBM4, POLA2, LTO1, MAJIN, MRPL49, SYT12, CLCF1, ZNRD2, TOP6BL, KMT5B, C11orf86, CARNS1, SIPA1, ACY3, EIF1AD, MRGPRF, KCNK7, PITPNM1, SHANK2, SPTBN2, SNX32, NDUFS8, KAT5, BANF1, PPP6R3, MRPL21, LRFN4, TM7SF2, TMEM151A, C11orf68, CTTN, GAL, SLC29A2, ALDH3B1, MAP3K11, LRP5, GAL3ST3, RBM14, SF3B2, NUDT8, CTSW, CABP4, C11orf24, IGHMBP2

Column: Table_3.xlsx-amp_2-1q21_3
Caption: Click here for additional data file
Genes (67): VPS45, RPRD2, PSMD4, ENSA, C1orf56, RIIAD1, GOLPH3L, LYSMD1, HORMAD1, CELF3, TUFT1, CA14, FLG2, CRNN, APH1A, VPS72, OAZ3, TARS2, SETDB1, SCNM1, THEM4, LINGO4, C2CD4D, GABPB2, ANXA9, PRPF3, POGZ, TIPE2, S100A11, RFX5, SNX27, MRPL9, TCHH, SEMA6C, FLG, TDRKH, RORC, CDC42SE1, ZNF687, PLEKHO1, PRUNE1, ADAMTSL4, RPTN, C1orf54, HRNR, BNIPL, ARNT, CIART, THEM5, MINDY1, TCHHL1, CGN, MLLT11, TNFAIP8L2-SCNM1, ANP32E, CERS2, SELENBP1, CTSK, PSMB4, S100A10, PI4KB, TMOD4, CTSS, MRPS21, MCL1, ECM1, PIP5K1A

Column: Table_3.xlsx-amp_2-12p13_1
Caption: Click here for additional data file
Genes (22): ATF7IP, RERG, C12orf60, ERP27, GRIN2B, EPS8, LMO3, MGST1, H2AJ, MGP, SMCO3, DERA, PLBD1, SLC15A5, GUCY2C, PDE6H, WBP11, ARHGDIB, PTPRO, H4C16, STRAP, ART4

Column: Table_3.xlsx-del_2-13q14_13
Caption: Click here for additional data file
Genes (39): KBTBD6, TSC22D1, TNFSF11, RGCC, DNAJC15, AKAP11, VWA8, COG3, KBTBD7, LRCH1, MED4, LACC1, KCTD4, ELF1, EPSTI1, FAM216B, MTRF1, SLC25A30, ENOX1, GTF2F2, ESD, NUFIP1, CPB2, TPT1, NUDT15, DGKH, RUBCNL, ZC3H13, SERP2, LCP1, CCDC122, SUCLA2, HTR2A, GPALPP1, WBP4, ERICH6B, SIAH3, CBY2, NAA16

Column: Table_3.xlsx-del_2-6q14_3
Caption: Click here for additional data file
Genes (34): GABRR2, MDN1, GABRR1, SLC35A1, MAP3K7, PNRC1, AKIRIN2, CNR1, TBX18, SRSF12, CFAP206, GJA10, BACH2, CGA, SYNCRIP, ANKRD6, PM20D2, ZNF292, RRAGD, UBE2J1, MANEA, RARS2, NT5E, LYRM2, EPHA7, SNX14, SPACA1, SMIM8, HTR1E, GJB7, CASP8AP2, RNGTT, C6orf163, ORC3

Column: Table_3.xlsx-del_2-16q24_1
Caption: Click here for additional data file
Genes (80): SPIRE2, HSDL1, WFDC1, EMC8, MVD, TAF1C, DEF8, FOXF1, ACSF3, CDK10, CLMB, ATP2C2, JPH3, ZFPM1, OSGIN1, SPATA2L, ANKRD11, HSBP1, CPNE7, CIBAR2, GALNS, FOXC2, MBTPS1, KIAA0513, FOXL1, PABPN1L, KCNG4, DBNDD1, KLHL36, ADAD2, ZDHHC7, PRDM7, CRISPLD2, SNAI3, ZNF778, DPEP1, FANCA, SLC38A8, COTL1, GSE1, CHMP1A, MAP1LC3B, FBXO31, CDH15, RPL13, ZNF469, MC1R, MLYCD, SLC22A31, DNAAF1, ZCCHC14, KLHDC4, IL17C, VPS9D1, SPATA33, COX4I1, CTU2, USP10, SLC7A5, IRF8, APRT, RNF166, CBFA2T3, DRC4, SPG7, MTHFSD, ZNF276, ZC3H18, GINS2, CYBA, TRAPPC2L, BANP, CDT1, MEAK7, TCF25, TUBB3, NECAB2, C16orf95, CA5A, PIEZO1

Column: Table_3.xlsx-del_2-8p21_3
Caption: Click here for additional data file
Genes (13): LOXL2, PEBP4, R3HCC1, SLC25A37, BIN3, TNFRSF10B, ENTPD4, TNFRSF10A, CHMP7, RHOBTB2, TNFRSF10C, TNFRSF10D, EGR3

Column: Table_3.xlsx-del_2-17q21_31
Caption: Click here for additional data file
Genes (20): NAGS, RUNDC3A, GPATCH8, ASB16, UBTF, PYY, FZD2, TMUB2, TMEM101, SLC4A1, PPY, ITGA2B, G6PC3, FAM171A2, GRN, ATXN7L3, HDAC5, HROB, LSM12, SLC25A39

Column: Table_3.xlsx-del_2-2q22_1
Caption: Click here for additional data file
Genes (26): CXCR4, HNMT, RAB3GAP1, ZEB2, ANKRD30BL, TMEM163, LCT, THSD7B, NXPH2, LYPD1, DARS1, ACMSD, SPOPL, GPR39, R3HDM1, KYNU, LRP1B, NCKAP5, CCNT2, ZRANB3, QTMAN, MAP3K19, MCM6, MGAT5, UBXN4, ARHGAP15

Column: Table_3.xlsx-del_2-17p13_1
Caption: Click here for additional data file
Genes (6): EFNB3, SAT2, TP53, WRAP53, ATP1B2, SHBG

Column: Table_3.xlsx-del_2-12p13_1
Caption: Click here for additional data file
Genes (18): GPR19, ETV6, CDKN1B, FAM234B, GPRC5A, EMP1, GRIN2B, LRP6, GSG1, MANSC1, HEBP1, GPRC5D, BCL2L14, DUSP16, DDX47, APOLD1, BORCS5, CREBL2

Column: Table_3.xlsx-del_2-5q11_2
Caption: Click here for additional data file
Genes (21): GZMK, SLC38A9, SETD9, SNX18, GPBP1, ESM1, GPX8, MTREX, CCNO, ACTBL2, DDX4, MIER3, DHX29, IL31RA, IL6ST, GZMA, PLPP1, MCIDAS, CDC20B, MAP3K1, ANKRD55

Column: Table_3.xlsx-del_2-13q22_1
Caption: Click here for additional data file
Genes (35): BORA, PRR20C, SLAIN1, KLHL1, PRR20B, KLF5, PCDH17, RBM26, OBI1, PRR20D, PCDH9, COMMD6, LMO7, TDRD3, PRR20E, PCDH20, KCTD12, MYCBP2, NDFIP2, FBXL3, DACH1, MZT1, UCHL3, DIS3, CLN5, PIBF1, PRR20A, DIAPH3, SLITRK1, SPRY2, KLF12, TBC1D4, EDNRB, SCEL, POU4F1

Column: Table_3.xlsx-del_2-6q21
Caption: Click here for additional data file
Genes (94): ZUP1, AFG1L, PPIL6, GPR6, RSPH4A, CEP57L1, CEP85L, ASCC3, ZBTB24, GTF3C6, QRSL1, SLC60A2, FOXO3, PLN, PREP, MARCKS, FAM162B, SLC22A16, WASF1, PDSS2, SEC63, TRAPPC3L, SNX3, NT5DC1, ROS1, FBXL4, DDO, LIN28B, KPNA5, GRIK2, AK9, COL10A1, FYN, PNISR, CD164, TRAF3IP2, RPF2, ASF1A, GPRC6A, CCN6, SESN1, FAM229B, USP45, FIG4, PRDM1, DCBLD1, TSPYL4, CDK19, SMPD2, MCHR2, NR2E1, CCNC, MAN1A1, BEND3, HS3ST5, SOBP, TSPYL1, PRDM13, CALHM5, COQ3, ATG5, DSE, SCML4, POPDC1, ARMC2, NUS1, RWDD1, CDC40, SLC16A10, MTRES1, FRK, CALHM4, REV3L, CALHM6, HDAC2, POPDC3, METTL24, RFPL4B, FAXC, FAM184A, MICAL1, OSTM1, RTN4IP1, SLC35F1, SIM1, VGLL2, LAMA4, GOPC, RFX6, HACE1, MCM9, POU3F2, AMD1, TUBE1

Column: Table_3.xlsx-del_2-11q23_2
Caption: Click here for additional data file
Genes (12): NXPE4, NXPE2, RBM7, HTR3B, C11orf71, ZBTB16, NNMT, HTR3A, USP28, CLDN25, NXPE1, REXO2

Column: Table_3.xlsx-del_2-11p11_2
Caption: Click here for additional data file
Genes (114): ACCS, OR4C46, OR4S2, OR4A16, OR5D14, OR5L1, TRIM51, OR8K5, EXT2, ACCSL, LRRC4C, OR4C12, OR4A15, OR5J2, ARHGAP1, F2, CSTPP1, APIP, FREY1, CELF1, ACP2, TRAF6, OR8I2, OR5D18, OR4C3, EHF, CKAP5, FAM180B, LRP4, OR4C16, OR10AG1, CHST1, OR8H2, DGKZ, NUP160, OR4C11, ARFGAP2, COMMD9, PACSIN3, LARGE2, TSPAN18, TRIM64C, SLC1A2, OR4X1, MAPK8IP1, OR4C45, HSD17B12, TP53I11, OR4C6, LDLRAD3, FJX1, C1QTNF4, ZNF408, TRIM44, TTC17, RAG1, OR4X2, CHRM4, OR8H3, AGBL2, CREB3L1, TRIM48, MDK, ATG13, PRR5L, OR5D16, OR5I1, NDUFS3, RAPSN, OR5F1, PAMR1, NR1H3, API5, CD82, DDB2, OR4A5, SYT13, PTPRJ, PSMC3, ALKBH3, OR5D13, PHF21A, CD44, OR5AS1, FNBP4, RAG2, PDHX, OR4A47, ALX4, OR5L2, OR4S1, CRY2, HARBI1, MTCH2, FOLH1, KBTBD4, PRDM11, SPI1, OR5T2, OR4C15, OR4C13, PEX16, OR4B1, OR5W2, MYBPC3, C11orf96, IFTAP, AMBRA1, OR4P4, OR8J3, PTPMT1, MADD, SLC35C1, SLC39A13

Column: Table_3.xlsx-del_2-18q23
Caption: Click here for additional data file
Genes (78): ZNF516, SERPINB12, GRP, SERPINB3, CTDP1, CDH20, SERPINB10, KCNG2, GALR1, SERPINB5, DIPK1C, CPLX4, BCL2, MBP, NETO1, BOD1L2, CNDP2, PARD6G, DSEL, CCBE1, CNDP1, PHLPP1, ST8SIA3, TMX3, ZNF236, CCDC102B, CDH19, NARS1, NFATC1, SALL3, TIMM21, RNF152, TSHZ1, VPS4B, CD226, MC4R, SOCS6, PMAIP1, PIGN, RELCH, SMIM21, WDR7, ZCCHC2, SERPINB7, SERPINB13, LMAN1, RBFA, CBLN2, HMSD, SERPINB4, DOK6, C18orf63, TXNL4A, CDH7, RAX, ADNP2, SEC11C, ALPK2, SERPINB8, PTGR3, SERPINB2, MALT1, CYB5A, NEDD4L, RTTN, FECH, TNFRSF11A, HSBP1L1, KDSR, ZNF407, ONECUT2, SLC66A2, ZNF532, ATP9B, FBXO15, TXNL1, ATP8B1, SERPINB11

Column: Table_3.xlsx-del_2-5q13_2
Caption: Click here for additional data file
Genes (59): CERT1, MCCC2, SMN1, MAST4, POLK, SERF1B, F2RL2, SV2C, IQGAP2, TAF9, MRPS27, ERBIN, FCHO2, CRHBP, RAD17, SERF1A, ANKRA2, F2R, TNPO1, GFM2, CENPH, GTF2H2C, NAIP, GTF2H2C_2, ARHGEF28, MAP1B, ZBED3, OCLN, CCNB1, GTF2H2, CARTPT, ZNF366, BDP1, HEXB, SREK1, CCDC125, TMEM171, UTP15, POC5, FOXD1, GCNT4, TMEM174, CD180, SMN2, NSA2, SLC30A5, BTF3, HMGCR, FAM169A, PTCD2, S100Z, PIK3R1, AGGF1, ANKRD31, ENC1, KGD4, CDK7, F2RL1, MARVELD2

Column: Table_3.xlsx-del_2-21q22_2
Caption: Click here for additional data file
Genes (16): PSMG1, MX1, DSCAM, PCP4, BRWD1, GET1, ETS2, HMGN1, IGSF5, MX2, SH3BGR, LCA5L, BACE2, FAM3B, B3GALT5, ERG

Column: Table_3.xlsx-del_2-12q24_31
Caption: Click here for additional data file
Genes (57): RIMBP2, FBRSL1, GOLGA3, ZNF268, NCOR2, GLT1D1, STX2, P2RX2, AACS, UBC, RILPL1, ULK1, SFSWAP, ADGRD1, TMEM132B, ZNF84, TMED2, TMEM132D, DNAH10, CCDC92, TCTN2, EIF2B1, ATP6V0A2, ANKLE2, DDX55, RAN, MMP17, PIWIL1, ZNF26, MTRFR, TMEM132C, POLE, GALNT9, KMT5A, FZD10, DHX37, RFLNA, SCARB1, SLC15A4, RILPL2, PGAM5, GTF2H3, CHFR, SBNO1, PUS1, DDX51, SNRNP35, ZNF664, NOC4L, MPHOSPH9, ZNF140, ZNF605, PXMP2, ZNF10, CDK2AP1, BRI3BP, EP400
